Paper: PMC9745484 (part 10 of 24)
Source: Rummagene, which extracts columns of genes from supplementary tables. Genes are given as human symbols even where the study used another organism, and not in the table's order.

Column: JCSM-13-3106-s001.xlsx-Sheet1-cluster_5
Caption: and DLK1 and inhibitors of cell cycle (CDKN1C) implicating a satellite‐like cell population (Table **S2**)  Table S2. Enrichment of snSeq clusters  Click here for additional data file
Genes (2112): A1BG, AACS, AASS, ABCA10, ABCA5, ABCA9, ABCC1, ABCC9, ABHD2, ABI1, ABI2, ABLIM3, ABR, ABTB2, ACACB, ACAN, ACOT11, ACSS3, ACTA2, ACTG1, ACTG2, ACTN1, ACVR2B, ADAM12, ADAM17, ADAM22, ADAM33, ADAMTS1, ADAMTS12, ADAMTS17, ADAMTS2, ADAMTS20, ADAMTS3, ADAMTS5, ADAMTS6, ADAMTS9, ADAMTSL3, ADARB2, ADCY2, ADCY8, ADGRA2, ADGRA3, ADGRB3, ADGRG2, ADGRG6, ADIPOR2, ADK, AFAP1L1, AFAP1L2, AFF2, AFF3, AGBL1, AGL, AGPAT3, AGTPBP1, AHNAK, AK1, AKAP13, AKAP6, AKNA, AKT2, ALG2, ALKBH7, ALPK1, ALPK3, AMPD2, AMZ1, ANAPC11, ANGPT1, ANK1, ANKRD13A, ANKRD13D, ANKRD27, ANLN, ANO6, ANP32B, ANTXR1, ANTXR2, ANXA1, ANXA2, ANXA5, AOPEP, AP1B1, AP2S1, AP3B1, APBA1, APBA2, APBB2, APCDD1, APMAP, APOD, APRT, ARF1, ARFGAP3, ARHGAP10, ARHGAP17, ARHGAP19, ARHGAP20, ARHGAP24, ARHGAP28, ARHGAP29, ARHGAP31, ARHGAP35, ARHGAP39, ARHGAP42, ARHGAP6, ARHGEF10L, ARHGEF28, ARHGEF3, ARHGEF7, ARID1B, ARID5B, ARL1, ARL6IP4, ARLN, ARPP21, ARSJ, ASAP1, ASAP3, ASB18, ASB5, ASIP, ASMTL, ASPHD1, ASPM, ASPN, ASTN2, ATAD2, ATF5, ATF7IP2, ATOX1, ATP11C, ATP1A2, ATP1B1, ATP2A2, ATP5F1D, ATP5F1E, ATP5IF1, ATP5MC1, ATP5MC2, ATP5MC3, ATP5ME, ATP5MF, ATP5MG, ATP5MJ, ATP5MK, ATP5PB, ATP5PD, ATP5PF, ATP5PO, ATP6V0B, ATP6V0C, ATP6V1F, ATRAID, AURKAIP1, B4GALNT3, B4GALNT4, BABAM1, BACC1, BACE2, BACH1, BAG2, BAHCC1, BAIAP2L1, BAMBI, BANF1, BARD1, BBX, BCAT1, BCL11A, BCL11B, BCL2, BCL7A, BCL9, BDH2, BEST3, BET1L, BEX2, BEX3, BGN, BHMT, BICC1, BICD1, BICDL1, BLCAP, BLM, BLOC1S1, BMP2, BMP5, BMPER, BNIP3, BOC, BPHL, BRCA2, BRIP1, BTBD2, BTF3, BTN3A1, BUB1B, BUD31, BZW2, C11orf58, C12orf57, C14orf39, C19orf12, C19orf53, C1GALT1, C1QBP, C1S, C1orf122, C1orf159, C1orf198, C1orf54, C21orf91, C2orf68, C5orf15, CA8, CA9, CACNA1C, CACNA1D, CACNA1S, CACNA2D3, CACNB4, CADM1, CADPS2, CALCRL, CALD1, CALM3, CALR, CALU, CAMK1, CAMK1D, CAMK4, CAMLG, CAMSAP1, CANX, CAP2, CAPN1, CAPN6, CAPZB, CARHSP1, CARMIL1, CASD1, CASP6, CASQ2, CASTOR2, CASZ1, CBL, CBX5, CCBE1, CCDC102B, CCDC141, CCDC146, CCDC150, CCDC186, CCDC200, CCDC57, CCDC80, CCDC85B, CCDC85C, CCDC88A, CCDC91, CCDC92, CCN2, CCNB1IP1, CCND1, CCND2, CCNY, CCPG1, CCSER1, CD109, CD302, CD59, CD63, CD81, CD9, CD99, CDC14A, CDC25C, CDC42EP3, CDC42EP5, CDC50A, CDC7, CDH10, CDH11, CDH15, CDH18, CDH19, CDH7, CDK19, CDK2AP1, CDK6, CDK8, CDON, CDS2, CDYL, CEBPB, CEBPD, CELF4, CENPF, CENPI, CEP112, CEP126, CEP128, CEP63, CEP89, CERCAM, CETN3, CFAP44, CFH, CFI, CFTR, CHADL, CHCHD1, CHCHD2, CHD7, CHL1, CHMP2A, CHPF, CHRNA1, CHRNB1, CHRND, CHST11, CHST3, CHTF18, CIAO2B, CILP2, CIRBP, CKAP4, CKMT2, CLCN5, CLDN11, CLMN, CLMP, CLYBL, CMC1, CMC2, CMIP, CMPK1, CMTM6, CMTM7, CMYA5, CNMD, CNN2, CNN3, CNOT6L, CNPY2, CNTLN, CNTN1, CNTN4, CNTN6, COA3, COBL, COBLL1, COL10A1, COL11A1, COL11A2, COL14A1, COL15A1, COL16A1, COL19A1, COL1A1, COL21A1, COL24A1, COL26A1, COL27A1, COL2A1, COL3A1, COL4A5, COL5A2, COL5A3, COL6A2, COL6A3, COL6A6, COL8A1, COL8A2, COL9A1, COL9A2, COL9A3, COLEC12, COLQ, COMMD3, COMMD6, COMT, COP1, COPE, COPRS, COPS9, COPZ1, COPZ2, COQ8A, COQ8B, CORO7, COX10, COX14, COX4I1, COX5A, COX5B, COX6A1, COX6B1, COX6C, COX7A2, COX7B, COX7C, COX8A, COXFA4, COXFA4L2, CPAMD8, CPE, CPED1, CPQ, CPT1A, CPVL, CREB3L1, CREB3L2, CRELD1, CRIM1, CRISPLD1, CRPPA, CRTAP, CRTC3, CSGALNACT1, CSMD1, CSNK2B, CSPG4, CSRNP2, CST3, CSTB, CTBP2, CTDSPL, CTNNA1, CTNNA3, CTNNB1, CTSC, CTSD, CTTNBP2, CUTA, CUX1, CXXC4, CYBRD1, CYC1, CYP1B1, CYTL1, CYYR1, DAAM2, DAB1, DAB2, DAB2IP, DAD1, DAG1, DAPK3, DBI, DBN1, DBP, DCDC1, DCHS2, DCN, DCTN3, DCX, DCXR, DDAH1, DDHD1, DDIT3, DDIT4, DDOST, DDR1, DDR2, DDT, DDX24, DDX60L, DENND2B, DENND5A, DEPTOR, DGKB, DGKD, DGKH, DHCR24, DHRS3, DIAPH2, DIAPH3, DICER1, DIP2C, DIPK1A, DISP1, DKK2, DLC1, DLG1, DLGAP1, DLK1, DMGDH, DMKN, DMRTA1, DNAJB1, DNAJB9, DNER, DNMT1, DOCK1, DOCK2, DOCK5, DOCK6, DOCK9, DOK1, DPP6, DPY19L2, DPYSL3, DPYSL5, DRC2, DRC3, DSCAM, DTD2, DTL, DUSP22, DUT, DYNC1I1, DYNLL1, DYNLRB1, DZIP1L, E2F3, EARS2, EBF1, ECRG4, EDA, EDF1, EDIL3, EDNRA, EEF1A1, EEF1B2, EEF1D, EEF1G, EEF2, EEF2K, EFEMP1, EFEMP2, EFL1, EFNA5, EFS, EGF, EGLN3, EGR3, EHMT1, EID1, EIF1, EIF1AX, EIF2B2, EIF2S3, EIF3E, EIF3F, EIF3G, EIF3I, EIF3K, EIF4EBP1, ELAVL3, ELAVL4, ELF1, ELL2, ELN, ELOB, ELOVL5, ELOVL6, EMB, EMC10, EMC6, EMILIN1, EML4, EMP1, EMP2, EMP3, ENAH, ENC1, ENHO, ENO1, ENO4, ENOSF1, ENOX1, ENPEP, ENPP1, ENTPD7, ENTREP1, EPB41L1, EPB41L2, EPB41L3, EPHA4, EPHA6, EPHB1, EPHB4, EPN2, EPS8, EPS8L2, EPSTI1, EPYC, ERBB3, ERG, ERGIC1, ERICH1, ERLEC1, ERP29, ESRRA, ESRRG, ETS1, ETV1, ETV5, EVA1B, EXOC5, EXOSC6, EXTL1, FAM110B, FAM111A, FAM114A1, FAM117B, FAM135A, FAM13A, FAM13C, FAM162A, FAM171B, FAM227B, FAM53B, FAM89A, FANCC, FAP, FAU, FBL, FBLN1, FBLN5, FBLN7, FBN2, FBN3, FBXL13, FBXO17, FBXO2, FBXO32, FBXO34, FCGRT, FCHSD2, FERMT2, FGD4, FGF11, FGF2, FGF7, FGF9, FGFBP2, FGFR1, FGFR2, FGFR3, FGFR4, FGFRL1, FHIP1A, FHIT, FHL2, FIBIN, FIBP, FILIP1, FIS1, FKBP10, FKBP11, FKBP14, FKBP5, FKBP9, FLI1, FLNB, FLRT2, FMNL3, FMO5, FMOD, FN1, FNDC1, FNDC3B, FNDC5, FOCAD, FOS, FOXC1, FOXC2, FOXD1, FOXO1, FOXP2, FREM1, FREM3, FRMD4A, FRMPD1, FRMPD4, FRY, FRZB, FST, FSTL1, FSTL5, FTH1, FTL, FXN, FXYD1, FYCO1, FZD4, GAB1, GABARAP, GABBR2, GABRE, GADD45A, GADD45GIP1, GALE, GALNT10, GALNT5, GALT, GAPDH, GARNL3, GARRE1, GAS1, GAS7, GASK1A, GASK1B, GATAD2A, GATAD2B, GBE1, GDAP1, GDF10, GDF15, GEN1, GFPT1, GFPT2, GHITM, GHR, GJA9, GLIPR2, GLIS3, GLS, GLT8D2, GMDS, GNAO1, GNB1, GNB2, GNG10, GNG12, GNG2, GNG5, GOLGA2, GOLGA8A, GOLGA8B, GOLGB1, GPC4, GPC5, GPC6, GPR173, GPRC5C, GPSM1, GPT2, GPX4, GPX8, GRAMD1B, GRAMD2B, GRB10, GREB1, GREM1, GRIA2, GRID1, GRIK1, GRIK2, GRIK3, GRIP2, GRIPAP1, GRK3, GSN, GSS, GSTCD, GSTP1, GTF2A2, GTF2H5, GTF2IRD1, GUK1, GULP1, H2AJ, H2AZ1, H3-3A, H3-3B, HACD2, HAPLN1, HAS2, HAX1, HDAC7, HDAC9, HDX, HEBP1, HECTD4, HEG1, HES1, HES4, HHAT, HHIP, HIF3A, HIKESHI, HINT1, HIP1R, HIPK3, HLA-A, HMCN1, HMGA2, HMGB2, HMGCLL1, HNRNPA1, HOMER1, HOMER2, HOOK2, HOXB2, HR, HRH1, HS2ST1, HS3ST3A1, HS3ST5, HS6ST1, HS6ST3, HSD17B10, HSP90AA1, HSP90AB1, HSP90B1, HSPA12A, HSPA1A, HSPA1B, HSPA5, HSPA8, HSPE1, HSPG2, HTT, IAH1, ID1, ID3, ID4, IDI1, IER2, IFI27L2, IFI44, IFI44L, IFITM10, IFITM3, IFT20, IGF1, IGF2BP1, IGFBP4, IGFBP5, IGFN1, IGSF6, IKBKB, IL11RA, IL16, IL17RD, IL1R1, IL1RAP, IL1RAPL2, IL6ST, ILKAP, IMMP2L, IMPA2, IMPDH2, INIP, INPP4B, INPP5A, INPPL1, INSIG1, INSIG2, IQGAP2, IRF2, ISG20L2, ISLR, ITFG1, ITGA10, ITGA4, ITGA5, ITGA7, ITGAV, ITGB5, ITGB6, ITGB8, ITGBL1, ITIH5, ITIH6, ITM2A, ITM2B, ITM2C, ITPR1, JAG1, JAK1, JAM2, JCAD, JPH1, JPH2, JTB, KANK1, KANK2, KANK4, KAT2B, KATNBL1, KCNB2, KCNIP1, KCNK1, KCNK5, KCNN2, KCNQ5, KCTD16, KDELR1, KDELR2, KDM3A, KDM4B, KIAA0408, KIAA1217, KIAA1755, KIF11, KIF13A, KIF18B, KIF1B, KIF21A, KIF24, KIF4A, KIFC3, KIZ, KLF5, KLF9, KLHL41, KLHL5, KLHL7, KNL1, KNTC1, KREMEN1, KRT10, KRT19, KRTCAP2, KSR1, L3MBTL3, L3MBTL4, LAMA4, LAMB1, LAMTOR4, LAMTOR5, LAPTM4A, LATS2, LDB2, LDB3, LDHA, LDHB, LDLRAD3, LDOC1, LEF1, LEPROT, LFNG, LGALS3, LGR5, LHFPL2, LIMA1, LIN28B, LIN7A, LIPI, LMAN1, LMAN2, LMCD1, LMNA, LMNB1, LMO4, LMO7, LOC124900286, LOXL3, LPAR4, LPL, LPP, LRBA, LRIG1, LRMDA, LRP1B, LRP4, LRP5, LRRC1, LRRC17, LRRC4C, LRRC59, LRRC8C, LRRTM4, LTBP1, LTBP4, LUM, LUZP2, LYPD6B, MACO1, MACROD2, MAGED2, MAGEH1, MAGT1, MAML2, MAMSTR, MAN1C1, MAN2A1, MANF, MAP2K2, MAP3K14, MAP3K8, MAP4, MAP6, MAP7D3, MAPK1, MAPK10, MAPK4, MAPK6, MAPK8, MARK1, MATN1, MATN2, MATN3, MATN4, MB21D2, MBD4, MBOAT2, MBOAT7, MBP, MCC, MCL1, MCOLN2, MCTP2, MCU, MDFI, MDFIC, MDGA2, ME1, MECOM, MED12L, MEGF9, MELK, MEOX2, MERTK, MEST, MET, METRN, METRNL, METTL26, MFAP2, MFAP3L, MFAP4, MFSD6, MGAT4A, MGAT5, MIA, MIA2, MICALL2, MICOS13, MIDEAS, MIF, MIPOL1, MIS18BP1, MITF, MKI67, MKRN2OS, MKRN3, MKX, MLEC, MLIP, MLXIPL, MMP16, MMS22L, MN1, MOB3A, MORF4L2, MOSPD2, MOV10, MOXD1, MPDZ, MPP7, MPV17L, MRFAP1, MRLN, MROH7, MROH9, MRPL14, MRPL17, MRPL19, MRPL34, MRPL36, MRPL40, MRPL41, MRPL43, MRPL51, MRPL52, MRPL54, MRPL55, MRPL57, MRPS24, MRPS33, MRTFA, MSI2, MSMP, MSN, MSR1, MSRA, MSRB3, MTCL2, MTERF4, MTHFR, MTLN, MTMR10, MTMR12, MTUS1, MVD, MXRA8, MYADM, MYBPC1, MYBPH, MYDGF, MYH14, MYH3, MYH8, MYL11, MYL12B, MYL6, MYL9, MYLK4, MYO18B, MYO1B, MYO1D, MYO1E, MYO1F, MYOF, MYOG, MYOM1, MYOM3, MYOZ2, MYPN, MYT1L, MZT2A, MZT2B, NAALADL2, NACA, NALCN, NAV2, NCALD, NCAM2, NCMAP, NDN, NDRG2, NDST4, NDUFA1, NDUFA11, NDUFA13, NDUFA2, NDUFA6, NDUFAB1, NDUFAF3, NDUFAF6, NDUFAF8, NDUFB10, NDUFB11, NDUFB2, NDUFB4, NDUFB7, NDUFB8, NDUFC1, NDUFC2, NDUFS3, NDUFS4, NEB, NEBL, NEDD4, NEDD8, NEFM, NEK7, NENF, NET1, NEXMIF, NFAT5, NFATC1, NFIA, NFIB, NFIX, NFKB1, NHSL2, NIBAN1, NIBAN2, NID1, NID2, NIN, NINJ1, NINL, NIPAL1, NIPAL2, NKD1, NKX3-2, NLN, NLRC4, NME2, NME3, NMNAT3, NMRK1, NNAT, NOD1, NOL4, NOL4L, NOP10, NOP53, NOSTRIN, NOTCH2, NOTCH2NLC, NOVA1, NPAS2, NPAS3, NPC2, NPM1, NPNT, NQO1, NR1D2, NR3C2, NRCAM, NRDE2, NREP, NRG1, NRG4, NRIP1, NRK, NRP1, NRXN1, NSA2, NSD1, NSD2, NSMCE4A, NSMF, NT5DC1, NTM, NTNG1, NUCB2, NUDT6, NUPR1, NXPH1, OAF, OAT, OAZ1, OCA2, ODAD2, OGDH, OGG1, OIP5, OLFML2B, ONECUT2, OPCML, OPHN1, ORC6, OSBP2, OSBPL10, OSBPL6, OSGEP, OST4, OSTC, OSTF1, OTUD7B, OXCT1, OXR1, P3H2, P3H3, P4HA1, P4HB, PACS1, PACS2, PAG1, PALD1, PALLD, PALM, PALS2, PANK1, PAPPA, PAPPA2, PAPSS2, PARD3, PARK7, PARM1, PARP14, PARP2, PARP4, PARVA, PAWR, PAX1, PAX2, PAX3, PAX9, PBX1, PC, PCBP1, PCDH10, PCDH18, PCLO, PCOLCE2, PCSK7, PDE11A, PDE3A, PDE3B, PDE4B, PDE4DIP, PDE7B, PDE8A, PDE8B, PDGFC, PDGFD, PDGFRA, PDGFRB, PDGFRL, PDIA3, PDIA5, PDIA6, PDLIM3, PDLIM7, PDXK, PDZD2, PEBP1, PEG3, PER3, PFDN5, PFKFB4, PFN1, PGCKA1, PGM2, PGM5, PGRMC1, PHACTR2, PHF21A, PHF21B, PHPT1, PI15, PID1, PIEZO1, PIEZO2, PIGC, PIGK, PIK3C3, PIK3R1, PIM3, PITX2, PKHD1, PKIG, PLA2G4A, PLAC1, PLAC9, PLAG1, PLAGL1, PLCB1, PLCB4, PLCD1, PLCE1, PLCG2, PLEKHA2, PLEKHA4, PLEKHA8, PLEKHG1, PLEKHH2, PLEKHH3, PLOD2, PLPP3, PLPPR1, PLS3, PLSCR1, PLSCR4, PLXDC2, PLXNB1, PM20D2, PMP22, POLA1, POLE, POLQ, POLR1H, POLR2I, POLR2J, POLR2K, POLR2L, POMP, PON2, POP7, POSTN, PPARG, PPCDC, PPDPF, PPFIA2, PPIA, PPIB, PPM1K, PPP1R3B, PPP1R3C, PPP1R7, PPP2R3A, PRAG1, PRDM16, PRDM5, PRDX1, PRDX2, PRDX4, PRDX5, PRELID1, PRELID2, PRELP, PREX1, PREX2, PRICKLE1, PRKAG2, PRKCE, PRKCH, PRKG1, PRKG2, PRKX, PRLR, PROM1, PROSER2, PRP4K, PRPSAP1, PRR14L, PRR5L, PRRX1, PRSS23, PRSS35, PRSS48, PRTG, PRXL2A, PSD3, PSMA2, PSMA7, PSMB1, PSMB4, PSMB5, PSMB6, PSMD8, PSMG4, PTBP3, PTCH1, PTCHD1, PTCHD4, PTGFR, PTH1R, PTK7, PTMA, PTPN11, PTPN12, PTPN13, PTPN14, PTPN21, PTPRA, PTPRF, PTPRM, PTPRO, PTPRS, PTRHD1, PWWP3A, PXDC1, PXDN, PXN, PYCR1, PYGL, PYURF, QKI, QTMAN, RAB11FIP3, RAB11FIP4, RAB22A, RAB34, RAB3C, RAB4B, RABAC1, RACK1, RAD51B, RAI14, RALGAPB, RALY, RAN, RANBP3L, RAP1A, RAP1GAP2, RAP1GDS1, RAPGEF1, RAPGEF4, RAPGEF6, RAPSN, RARG, RASA2, RASAL2, RASSF3, RASSF4, RASSF8, RBFOX2, RBIS, RBM20, RBM24, RBM8A, RBMS1, RBP2, RBP4, RCAN3, RCN1, RCN2, REEP1, REEP5, RELL1, REST, REV3L, REXO2, RFC3, RFTN1, RFTN2, RFX2, RFX3, RGS2, RGS6, RHBDL2, RHOC, RHOJ, RIMS2, RIPOR2, RNASEH2B, RNASEH2C, RNF144A, RNF144B, RNF152, RNF181, RNF19A, RNF213, RNF217, RNF7, RNH1, ROBO1, ROCK1, ROMO1, ROR1, ROR2, RPGR, RPL10, RPL10A, RPL11, RPL12, RPL13, RPL13A, RPL14, RPL15, RPL17, RPL18, RPL18A, RPL19, RPL21, RPL22, RPL22L1, RPL23, RPL23A, RPL24, RPL26, RPL27, RPL27A, RPL28, RPL29, RPL3, RPL30, RPL31, RPL32, RPL34, RPL35, RPL35A, RPL36, RPL36A, RPL36AL, RPL37, RPL37A, RPL38, RPL39, RPL4, RPL41, RPL5, RPL6, RPL7, RPL7A, RPL8, RPL9, RPLP0, RPLP1, RPLP2, RPP21, RPRD1A, RPS10, RPS11, RPS12, RPS13, RPS14, RPS15, RPS15A, RPS16, RPS17, RPS18, RPS19, RPS19BP1, RPS2, RPS20, RPS21, RPS23, RPS24, RPS25, RPS26, RPS27, RPS27A, RPS27L, RPS28, RPS29, RPS3, RPS3A, RPS4X, RPS4Y1, RPS5, RPS6, RPS6KA5, RPS6KA6, RPS7, RPS8, RPS9, RPSA, RPTOR, RRAS, RRBP1, RRM2, RSPO2, RSPO3, RTKN, RTKN2, RTL1, RUNX1, RUNX1T1, RUNX2, RYR1, S100A1, S100A10, S100A11, S100A13, S100A16, S100A6, S100B, SALL3, SAMD11, SAMD12, SAMD4A, SAMD5, SANBR, SAP130, SAP18, SAR1B, SASH1, SAT2, SCAF11, SCAND1, SCARB1, SCARF2, SCIN, SCN1A, SCN3A, SCN7A, SCN8A, SCRG1, SDC2, SDC4, SEC11C, SEC22B, SEC23B, SEC24A, SEC24D, SEC61B, SEC61G, SEC62, SELENOH, SELENOM, SEMA3C, SEMA3D, SEMA3E, SEMA5A, SEPTIN10, SEPTIN11, SEPTIN6, SERF2, SERINC5, SERPINE2, SERPINH1, SERTAD4, SESN1, SETD4, SF3B5, SF3B6, SFPQ, SFXN4, SGCA, SGCD, SGCG, SGPL1, SH2D4A, SH3BGRL3, SH3RF1, SH3RF3, SHANK2, SHB, SHISA9, SHMT2, SHPK, SHROOM3, SHROOM4, SIK2, SIPA1L1, SIVA1, SIX1, SIX4, SKP1, SKP2, SLC12A6, SLC12A7, SLC13A5, SLC14A1, SLC16A2, SLC17A5, SLC22A17, SLC24A2, SLC25A13, SLC25A24, SLC25A25, SLC25A27, SLC25A3, SLC25A43, SLC25A5, SLC25A51, SLC25A6, SLC26A11, SLC26A2, SLC29A1, SLC2A1, SLC2A10, SLC35D1, SLC36A1, SLC39A11, SLC39A7, SLC40A1, SLC4A4, SLC5A9, SLC6A1, SLC6A16, SLC7A11, SLC7A2, SLC7A6OS, SLC8A3, SLC9C1, SMAD3, SMAD6, SMAD7, SMARCA2, SMARCA4, SMARCC1, SMC1A, SMC4, SMC6, SMDT1, SMG6, SMIM26, SMO, SMOC1, SMOC2, SMYD1, SNAI2, SNED1, SNORC, SNRK, SNRPB2, SNRPD2, SNRPE, SNRPG, SNTB1, SNTG2, SNU13, SNX18, SNX22, SNX29, SNX4, SNX7, SNX8, SOD1, SON, SORBS1, SORBS2, SOX11, SOX5, SOX6, SOX9, SP100, SP140L, SPARC, SPART, SPATA12, SPATA6, SPATA7, SPATS2L, SPC25, SPCS1, SPCS2, SPDYE1, SPECC1L, SPIDR, SPINT2, SPMIP2, SPOCK1, SPOCK3, SPRY1, SPRY2, SPTB, SPTBN1, SPTLC3, SREBF2, SRF, SRGAP2, SRGAP2B, SRGAP2C, SRM, SRP14, SRPK3, SRPRA, SRPRB, SRPX, SRPX2, SRRM1, SRRM4, SSNA1, SSR2, SSR3, SSR4, ST3GAL2, ST6GAL1, STARD13, STAT3, STAT6, STAU2, STEAP1B, STIM2, STK10, STK17B, STK3, STK32A, STK38, STK39, STMN2, STOML2, STRA6, STRADB, STX12, STXBP1, STXBP6, STYXL2, SUCLG2, SULF1, SULT1C4, SUMO2, SUPT3H, SURF4, SUSD5, SVEP1, SVIL, SVIP, SWAP70, SYBU, SYDE2, SYNE3, SYNGAP1, SYNJ2, SYNPO, SYTL3, TACC3, TAF2, TAF4, TAF4B, TAGLN, TALDO1, TAOK3, TAX1BP1, TBC1D16, TBL1X, TBX18, TBX3, TCAIM, TCEA3, TCEAL2, TCEAL4, TCEAL8, TCEAL9, TCF12, TCF3, TCF7L1, TDP1, TEAD2, TEAD3, TEAD4, TENM1, TENM2, TENM3, TESK2, TET3, TFPI, TGFA, TGFB2, TGFB3, TGFBI, TGFBR2, TGFBR3, TGIF1, TGIF2, THBS1, THBS3, THRB, TIAM1, TIMM10, TIMM13, TIMM8B, TIMP1, TIMP3, TLE4, TM9SF2, TMA16, TMA7, TMCC1, TMED10, TMED2, TMED9, TMEM106C, TMEM132B, TMEM147, TMEM14C, TMEM161B, TMEM164, TMEM182, TMEM214, TMEM245, TMEM258, TMEM263, TMEM39A, TMEM43, TMEM45A, TMEM59, TMEM63A, TMSB10, TNC, TNFAIP8, TNFRSF21, TNNC1, TNNC2, TNNT2, TNPO1, TNS1, TNS2, TNS3, TOMM20, TOMM5, TOMM6, TOMM7, TOP2A, TOX, TOX3, TP53I3, TP63, TPBG, TPD52L1, TPGS2, TPI1, TPM2, TPT1, TPX2, TRABD2B, TRAF5, TRAF6, TRAK1, TRAM2, TRANK1, TRAPPC2L, TRAPPC5, TRAPPC9, TRDN, TRERF1, TRIB3, TRIM24, TRIM38, TRIM54, TRIM55, TRIM56, TRIM72, TRIP6, TRMT112, TRPA1, TRPC4, TRPS1, TRPV4, TSC22D1, TSC22D2, TSC22D3, TSC22D4, TSEN2, TSG101, TSHZ2, TSLIG3A, TSPAN12, TSPAN14, TSPAN4, TSPAN6, TSPAN8, TSPO, TTC12, TTC19, TTC23, TTC28, TTC39C, TTC7B, TTF2, TTL, TTLL5, TTLL7, TTYH2, TUBB6, TULP3, TULP4, TWIST1, TWIST2, TXLNB, TXN, TXNDC5, UACA, UBA52, UBB, UBC, UBE2M, UBE2S, UBL5, UBTD1, UBTD2, UFC1, UFM1, UGP2, UNC13B, UNC45B, UNC5C, UQCR10, UQCR11, UQCRB, UQCRH, UQCRQ, UST, UTRN, UXT, VAC14, VASH1, VASN, VCAN, VCL, VDAC2, VDR, VEGFA, VEGFB, VGLL2, VGLL3, VIM, VKORC1, VLDLR, VMP1, VPS37C, VRK2, VSIG10L2, VSTM4, WASHC3, WASHC4, WDR1, WDR83OS, WEE1, WLS, WNK4, WNT5A, WSCD2, WWC2, WWP2, XBP1, XIRP2, XKR4, XPR1, XYLT1, YBX1, YBX3, YES1, YIF1A, YIPF2, YIPF3, YPEL1, YPEL2, YWHAZ, ZBTB20, ZC2HC1A, ZCCHC24, ZCRB1, ZEB1, ZER1, ZFAT, ZFHX3, ZFHX4, ZFP36, ZFP36L1, ZFP36L2, ZFPM1, ZFPM2, ZFYVE16, ZIM2, ZNF217, ZNF248, ZNF362, ZNF385B, ZNF385C, ZNF438, ZNF503, ZNF528, ZNF561, ZNF608, ZNF618, ZNF66, ZNF69, ZNF721, ZNF736, ZNF765, ZNF804B, ZNF85, ZNHIT1, ZNRF3, ZRANB2
